Source: Rummagene, which extracts columns of genes from supplementary tables. Genes are given as human symbols even where the study used another organism, and not in the table's order.

Genes (6): C2 C3 C4A C5 C6 C7
Column: fgene-11-499094.nxml--Species
Caption: 1,940 to 9,697 in E. nitens and from 9,838 to 58,636 in P. radiata (**Table 2**)  Number of markers selected in different scenarios using only positive (upper part) or both positive and negative (bottom part) marker loadings obtained from PLS-CA procedurePropC1C2C3C4C5C6C7

Paper: PMC7662070
